Paper: PMC7363112
Gene lists read by software from the paper's tables and supplementary files (Rummagene). Names were converted to human gene symbols, whatever the organism studied; row order is not kept.

Column: pone.0236119.s002.xlsx-Figure5A-Symbol; pone.0236119.s002.xlsx-Figure5B-Symbol
Caption: (XLSX)  Click here for additional data file
Genes (335): AADAT, AASDHPPT, ACAA1, ACAA2, ACACA, ACADM, ACAT1, ACAT2, ACO1, ACO2, ACOT7, ACP1, ACP2, ACSS2, ADH5, ADPGK, ADSL, ADSS2, AGK, AGL, AGPS, AHCY, AHCYL1, AK1, AK2, AK3, AK7, AKR1B1, ALDH18A1, ALDH1B1, ALDH2, ALDH3A2, ALDH9A1, ALDOA, ALDOC, AMPD2, AMPD3, APIP, ASNS, ATIC, ATP4A, ATP5F1A, ATP5F1B, ATP5F1C, ATP5F1D, ATP5F1E, ATP5ME, ATP5MG, ATP5PD, ATP5PO, ATP6AP1, ATP6V0D1, ATP6V1A, ATP6V1B2, ATP6V1C1, ATP6V1D, ATP6V1E1, ATP6V1F, ATP6V1G1, ATP6V1H, B4GALT1, BCAT1, BCAT2, BCO1, BDH2, BLVRA, BLVRB, BPNT1, CAT, CBR1, CBR3, CKB, CMAS, CMPK1, COASY, COLGALT1, COMT, COX4I1, COX7A2, COXFA4, CRYL1, CS, CTH, CTPS1, CTPS2, CYB5R3, DCK, DCTD, DCXR, DERA, DGKA, DHCR24, DHFR, DLAT, DLD, DLST, DTYMK, DUT, EARS2, ECHS1, ECI1, ECI2, ENO1, ENOPH1, EPHX2, FAH, FDFT1, FDPS, FTH1, G6PD, GALE, GALK1, GAMT, GAPDH, GBA1, GBE1, GFPT2, GFUS, GGH, GGPS1, GGT5, GGT6, GK, GLB1, GLO1, GLS, GLUD1, GMDS, GMPPA, GMPPB, GMPR2, GNE, GNPDA1, GNPDA2, GOT1, GOT2, GPAT4, GPD2, GPI, GPT2, GPX7, GRHPR, GUK1, GYS1, HADH, HADHA, HADHB, HEXA, HEXB, HIBADH, HK2, HMBS, HMGCL, HMGCS1, HMOX1, HMOX2, HNMT, HPRT1, HSD17B10, HSD17B12, HSD17B4, HYI, IARS1, IARS2, IDH2, IDH3A, IDH3B, IDH3G, IMPA1, IMPDH1, INPP1, ISYNA1, ITPA, IVD, LAP3, LARS2, LDHA, LDHB, LIPA, LPCAT1, LPGAT1, LSS, LTA4H, LYPLA1, LYPLA2, MAT2A, MAT2B, MBOAT7, MDH1, MDH2, ME1, ME2, MECR, MGLL, MIF, MINPP1, MMUT, MPST, MTHFD1, MTMR1, MTMR6, MVD, NAMPT, NANS, NDUFA10, NDUFA3, NDUFA5, NDUFA6, NDUFA8, NDUFA9, NDUFB1, NDUFB10, NDUFB4, NDUFB5, NDUFB7, NDUFS1, NDUFS2, NDUFS3, NDUFS6, NDUFS7, NDUFS8, NDUFV1, NDUFV2, NFS1, NIT2, NME1, NME7, NMNAT1, NOS1, NSD2, NSDHL, NT5C2, NT5C3A, NT5E, NTPCR, NUDT2, NUDT5, NUDT9, OAT, PAFAH1B2, PAFAH1B3, PAICS, PANK4, PAPSS2, PCCB, PCYT2, PDHA1, PFKL, PFKM, PFKP, PGD, PGK1, PGLS, PGM1, PGM2, PGM3, PHGDH, PHPT1, PIP4K2A, PIP4K2C, PKM, PLA2G4A, PLA2G7, PLCD1, PLOD1, PLOD2, PLOD3, PMM1, PMM2, PMVK, PNP, PNPT1, POLD3, POLE3, POLR1E, POLR2E, POLR2F, POLR2G, POLR2H, POLR2L, PPA1, PPA2, PPAT, PRDX6, PRIM1, PRIM2, PRPS1, PRPS2, PSAT1, PSPH, PYCR1, PYCR2, PYCR3, PYGB, PYGL, QDPR, QPRT, RDH11, RRM1, RRM2B, SCD, SCP2, SDHB, SGPL1, SHMT2, SMPD4, SMS, SOAT1, SORD, SRM, SUCLA2, SUCLG2, TALDO1, TCIRG1, TECR, TK1, TKFC, TKT, TST, TXNRD1, TXNRD2, UAP1, UAP1L1, UCKL1, UGP2, UMPS, UQCRB, UQCRC1, UQCRC2, UQCRFS1, UQCRQ, UROS, UXS1, VARS1, WARS1

Column: pone.0236119.s002.xlsx-Figure5A-Unnamed_29
Caption: (XLSX)  Click here for additional data file
Genes (12): ACAA2, ACO2, AKR1B1, ALDH2, B4GALT1, GLUD1, GOT1, GPI, HMGCS1, HMOX1, PAPSS2, PSAT1

Column: pone.0236119.s002.xlsx-Figure5B-Genes
Caption: (XLSX)  Click here for additional data file
Genes (7): AGL, AGPS, AKR1B1, ALDH2, COASY, PSAT1, TK1
